Paper: PMC11379083
Source: Rummagene, which extracts columns of genes from supplementary tables. Genes are given as human symbols even where the study used another organism, and not in the table's order.

Column: iovs-65-11-5_s001.pdf-3-Wel_l
Genes (15): BAG6 F2 F3 ARHGEF15 ELSPBP1 F7 PRB3 F8 F10 F12 F9 C6orf47 F5 F11 ATP5PF

Column: iovs-65-11-5_s002.xlsx-Table_S4-Entrez_Gene_Symbols
Genes (214): LIPG SLC22A1 ST6GALNAC2 CYP4V2 SLC16A14 SLC16A7 GLUL SLC35A5 AGL ACBD5 COL16A1 FOLR3 SLC25A40 SLC7A2 PDE2A CHI3L1 CTNS LARGE2 FADS1 B4GALT6 PTEN TYMP GMPS PDE4B PDE5A PIK3R1 IMPDH1 UCK2 P3H4 TK1 COL9A2 PFKFB4 SLC47A1 PRODH CKMT2 GMPR GMPPA AK1 SLC2A6 MGLL MTR H6PD ALDH3B1 ELOVL7 ADA SLC16A12 GALNT1 NT5DC1 AASS ALDH9A1 LPL ABHD6 SLC6A15 HNMT SLC2A13 PFKFB2 GALNT2 ADHFE1 GALNT11 BDH2 SLC16A1 OXCT1 INPP5K MAN2A1 MGAT4B DPYSL3 BCKDHB GALNT13 COL6A2 NUDT21 PIP5K1B NPC1 PLOD1 ANKH OGDH PIK3C2A BDH1 SLC27A6 ACADSB NT5E DPYD DCT PI4KA GOT2 STARD10 COL1A2 PDE4C CPT1A SLC38A2 GNS ADCY9 STRA6 GFUS SLC29A1 PLOD2 SLC1A5 PGAP1 PNPLA3 PHYH P4HB HS3ST3B1 ADSS1 GNPDA1 SLC25A22 LDHA CTH PYCR1 ENPP2 SLC60A1 SCD5 SLC6A13 ADAD2 CRYL1 ACSL1 MAN1A1 ST3GAL5 COL4A2 HS3ST3A1 PECR NT5DC3 HYAL3 OGDHL COL7A1 TYRP1 EIF5A ACAT1 SULF2 SLC46A1 HPD DTYMK SLC2A1 UAP1 GALNT12 SLC29A4 SLC25A4 SLC45A3 ITPA CDO1 ENPP5 SLC6A20 PGM2L1 ACOX3 B4GALT2 SLC27A2 CPT2 MGAT4A NDST1 SLC15A3 SLC22A3 MAN2B2 PFKM ASRGL1 ITPKB ACSS1 ALDH5A1 HIBADH COL1A1 IDH1 ENPP4 ACO2 CTBS CLYBL NME1 PRPS2 PIK3CD P4HA3 COL27A1 SIAE SLC16A8 CNDP1 MAOA SLC1A7 ABHD2 FN3K NUDT12 SLC33A1 COLGALT1 SLC13A3 SLC23A2 COL5A2 MAN1C1 CERT1 BST1 PC GLDC SLC45A2 NANS PGAM2 PGLS PMM2 SLC25A30 SLC16A10 SLC35F5 COL4A5 MANEA AHCYL2 NUDT7 ALDH6A1 COL4A1 CTPS1 COL5A1 P4HA2 SLC5A3 FLVCR2 DPYSL4 SLC45A4 SLC7A8 NMNAT3 ENTPD3 SLC2A12 NUDT1 PCYOX1 MAN2A2 MTARC1
